Paper: PMC6044369 (part 1 of 3)
Source: Rummagene, which extracts columns of genes from supplementary tables. Genes are given as human symbols even where the study used another organism, and not in the table's order.

Column: oncotarget-09-29162-s002.xlsx-TableS2D_FKPM_of_other_genes-Table_S2D_FPKM_values_of_genes_known_to_be_associated_with_human_FAP_condition_related_to_Figure_2
Caption: 13X sequence coverage for the normal sample, with a fragment coverage at approximately 21X (**Supplementary Table 1A**)
Genes (8): APC AXIN2 BMPR1A GREM1 MUTYH PTEN SMAD4 STK11

Column: oncotarget-09-29162-s002.xlsx-TableS3A_Germline_missense-Table_S3A_N14-77_germline_missense_mutaion_disovery_Related_to_Figure_3A
Caption: 13X sequence coverage for the normal sample, with a fragment coverage at approximately 21X (**Supplementary Table 1A**)
Genes (20): DDX54 DSG2 FAM111B GPN3 KANK2 LACTB NBR1 RB1CC1 REXO4 ROCK2 SEC24C SLC25A16 SLC3A1 SRRM2 TFDP2 TLR4 TOP1 WNK1 XPC ZNHIT6

Column: oncotarget-09-29162-s002.xlsx-TableS3D_Somatic_mutation-Table_S3D_N14-77_somatic_truncation_and_indel_mutations_related_to_Figures_3D_and_3E
Caption: 13X sequence coverage for the normal sample, with a fragment coverage at approximately 21X (**Supplementary Table 1A**)
Genes (12): CBLB CCNB3 CYTH4 DIDO1 FBXW7 HGF IRF2BP2 KDM7A LRBA LRIG3 MACF1 TMC1

Column: oncotarget-09-29162-s002.xlsx-TableS3E_Somatic_mutation_gene-Table_S3E-1_Somatic_missense_mutations_Related_to_Figure_3F
Caption: 13X sequence coverage for the normal sample, with a fragment coverage at approximately 21X (**Supplementary Table 1A**)
Genes (63): ABCB5 ACOX3 ACVR1 ALDH1A1 ASXL3 ATG14 AZIN1 BRAP BRINP3 CAMTA1 CAVIN2 CDH19 CDK13 CENATAC CHRNA2 COA8 COBLL1 COL15A1 CRYGN DUOXA1 EBI3 EIF4E2 FCGBP FCRL5 GHR GRIK3 IL1RAP IRGQ KDM1A KIF13B KLHL8 LRFN5 LRRC7 MKI67 NCOA6 OR52E4 OR8U1 PDCD4 PDE1C PHF2 POU2AF3 PRP4K PTHLH RALBP1 RSF1 RYR1 RYR2 SEZ6L2 SH3RF3 SLC20A1 TEX14 THAP7 TINAGL1 TLN2 TMTC3 TRAT1 TRIM45 TTN UTRN WDR91 ZFHX3 ZNF268 ZNF318

Column: oncotarget-09-29162-s002.xlsx-TableS3E_Somatic_mutation_gene-Unnamed_5
Caption: 13X sequence coverage for the normal sample, with a fragment coverage at approximately 21X (**Supplementary Table 1A**)
Genes (54): ABCB5 ACVR1 ALDH1A1 ASXL3 ATG14 AZIN1 BRAP BRINP3 CAMTA1 CAVIN2 CDH19 CDK13 CENATAC CHRNA2 COBLL1 CRYGN DUOXA1 EBI3 EIF4E2 FCRL5 GHR GRIK3 IL1RAP IRGQ KDM1A KIF13B KLHL8 LRFN5 LRRC7 MKI67 NCOA6 OR52E4 OR8U1 PDCD4 PDE1C PHF2 PRP4K PTHLH RALBP1 RSF1 RYR1 RYR2 SEZ6L2 SLC20A1 TEX14 TMTC3 TRAT1 TRIM45 TTN UTRN WDR91 ZFHX3 ZNF268 ZNF318

Column: oncotarget-09-29162-s002.xlsx-TableS3E_Somatic_mutation_gene-Table_S3E-2_Somatic_missense_mutations_identified_by_both_WGS_and_RNA-seq_Related_to_Figure_3F
Caption: 13X sequence coverage for the normal sample, with a fragment coverage at approximately 21X (**Supplementary Table 1A**)
Genes (7): ALDH1A1 BRAP CENATAC KDM1A PDCD4 RALBP1 RSF1

Column: oncotarget-09-29162-s002.xlsx-TableS4A_High_Gene_FPKM-Table_S4A_FPKM_values_of_highly_expressed_genes_Related_to_Figure_4A
Caption: 13X sequence coverage for the normal sample, with a fragment coverage at approximately 21X (**Supplementary Table 1A**)
Genes (474): ABCD4 ACCS ACIN1 ADAMDEC1 ADCK5 ADPRS AGK AHCTF1 AJAP1 AK7 AKAP8 AKAP8L ALG12 ALKBH6 ANAPC5 ANGPT1 ANKRD12 ANKS3 ANKZF1 ANLN ANO4 AP4B1 AP5B1 APBA3 APOA2 ARFRP1 ARHGEF11 ARHGEF39 ARMC7 ASPM ASXL1 ATAD2 ATF4 ATOH7 ATP23 ATR ATXN2L ATXN7L2 AURKB BAAT BAIAP2L2 BCL11B BGLAP BMP5 BRAT1 BRCA1 BRF1 BRIX1 BTN1A1 C12orf43 C1orf53 CA9 CABLES1 CAD CAPN3 CBX8 CCDC142 CCDC150 CCDC163 CCDC61 CCHCR1 CCKBR CCNP CDC25C CDC6 CDK10 CDK5RAP1 CDKN2C CDPF1 CEBPZ CENPE CENPL CENPO CEP131 CEP152 CEP290 CEP295 CFAP53 CHEK2 CHODL CHST12 CHTF18 CIP2A CIT CLASRP CLDN18 CLK2 CLSPN CNNM1 CNTROB COL11A2 COL13A1 COLEC10 COX4I2 CPSF1 CREBZF CRTC2 CTC1 CTPS1 CXXC1 DALRD3 DARS2 DDX18 DDX21 DDX39B DDX41 DDX51 DDX55 DEK DENND4B DEPDC7 DESI1 DGCR8 DGKQ DHX16 DHX37 DHX58 DNAH10 DNAJB7 DNAJC2 DTL DUOX1 DXO DYNC2I1 DYNC2I2 E2F1 E4F1 EDNRB EFCAB3 EFNA1 EFNB3 EIF5B ELMO3 ELP5 EME1 ERCC2 ERCC6L ERMARD ESRP2 EXOC7 EXOSC2 FAAP100 FAM111A FAM193B FANCA FASTK FBXL6 FDPS FGF4 FIGNL1 FLAD1 FOXL1 FOXRED1 FRA10AC1 FRMPD1 FYRD1 GAA GATA5 GDF9 GEN1 GLI4 GMEB2 GNPTG GPATCH4 GPATCH8 GPR150 GPT GSDMD GTF2H4 GTSE1 GZMB H1-1 HAUS3 HAUS5 HAUS8 HECTD3 HELB HEMK1 HMGN1 HNRNPH1 HOXA1 HOXA5 HOXA6 HOXB3 HOXB4 HOXB5 HOXB6 HOXD3 HOXD4 HPS4 HROB HS3ST3B1 HSP90AA1 IFNE IGFLR1 IL12A IL22 INPP1 INPP5E IQGAP3 ITPKA KCNK2 KHK KICS2 KIF18B KIF20B KIF2C KIFC1 KISS1R KLHL17 KNOP1 KNTC1 KPTN KRI1 LBX2 LCT LENG9 LMF2 LOXL2 LRRC24 LRRC71 LRRIQ1 LUC7L LYAR MAGOHB MAN2C1 MAPK8IP3 MAST2 MBD3 MED8 METTL17 METTL22 METTL25B MIB2 MICAL2 MIER2 MIGA2 MIS18BP1 MMP12 MNMIP1 MNX1 MROH1 MRPL19 MSANTD2 MST1R MSTO1 MTA1 MTG2 MTRF1L MTRFR MUS81 MUTYH MYC MYO19 MZF1 NAPB NAT9 NBEAL2 NDOR1 NEIL1 NEK8 NEMF NEURL3 NFRKB NKAP NKAPD1 NOC4L NPHP3 NR1I3 NRDE2 NSUN5 NTHL1 NUCKS1 NUDT17 NXF1 OGG1 ONECUT2 OSM PABPN1 PACC1 PAN2 PANK4 PARP2 PARP6 PAXBP1 PAXIP1 PCDH17 PDXP PGGHG PHC1 PHRF1 PIDD1 PIF1 PKD1L1 PKDCC PKN3 PLA2G6 PLEKHG3 PLVAP PNKP PNN POLA2 POLD3 POLE POLR1G POP1 POU2F1 PPP1R27 PPP6R2 PRDM15 PRF1 PRICKLE3 PROSER3 PRPF39 PRPF6 PRR14 PRR22 PSME1 PUS10 PWWP2A PYGO2 RAB24 RAD52 RAD54L RASL11A RBBP6 RCCD1 RDH5 REC8 RECQL4 RELL2 REST REXO1 RGL2 RHBDD3 RHOT2 RING1 RIPK3 RNF123 RNF214 ROS1 RRP8 RSRC2 RSRP1 RTKN RUFY3 SAG SALL2 SAMD1 SCYL3 SDR39U1 SELENOO SERHL2 SETDB1 SFI1 SFMBT1 SFSWAP SGSM3 SH3GL2 SHMT2 SHROOM1 SIGLEC15 SIMC1 SIRT6 SIRT7 SIX5 SLC43A1 SLC5A9 SMC2 SMC4 SMC6 SMPD2 SNAPC4 SNRNP27 SNRNP70 SNX32 SNX6 SPRY1 SPRY2 SRGAP1 SRRT SRSF11 SRSF4 SRSF7 STAC3 STRIP2 SURF2 SYNE4 SZT2 TAF1C TARBP1 TBC1D30 TBL3 TCAP TECPR1 TEDC2 TEPSIN TFAP4 TFCP2 TFIP11 TFPI THOC5 TIA1 TICRR TIMELESS TIMM29 TM4SF18 TMEM145 TMEM161A TMEM175 TMEM25 TNIP2 TNNC2 TNNI2 TONSL TOR3A TRABD TRAFD1 TRIL TRIM25 TRIM41 TRIM45 TRIM65 TRMT1 TRMT2A TRMU TROAP TSC2 TTC31 TUBGCP6 TXNRD2 TYW2 U2SURP ULK3 UNC5CL UNK URM1 USPL1 UTP3 VARS2 VPS33B VSIG10L WDR62 WDR83 WDR90 WFIKKN1 WFS1 XRCC3 YJU2B ZBTB38 ZBTB48 ZCCHC8 ZFYVE19 ZMYND15 ZNF16 ZNF189 ZNF202 ZNF205 ZNF263 ZNF276 ZNF292 ZNF335 ZNF34 ZNF346 ZNF503 ZNF513 ZNF517 ZNF621 ZNF653 ZNF692 ZNF777 ZNF782 ZNF839 ZWINT

Column: oncotarget-09-29162-s002.xlsx-TableS4A_High_gene_functions-Table_S4A_Enriched_functions_and_gene_list_of_highly_expressed_genes_Related_to_Figure_4A
Caption: 13X sequence coverage for the normal sample, with a fragment coverage at approximately 21X (**Supplementary Table 1A**)
Genes (98): AHCTF1 AKAP8 AKAP8L ANAPC5 ANLN AP4B1 ARHGEF11 ASPM ASXL1 ATAD2 ATR AURKB BRCA1 CABLES1 CAPN3 CDC25C CDC6 CDK10 CDK5RAP1 CDKN2C CENPE CENPL CENPO CEP152 CEP290 CHEK2 CHTF18 CIP2A CIT CLSPN CNTROB CREBZF CTC1 DDX39B DTL E2F1 E4F1 ERCC2 ERCC6L FANCA FIGNL1 FLAD1 FYRD1 GEN1 GTSE1 HAUS3 HAUS5 HAUS8 HOXB4 HSP90AA1 IL12A IQGAP3 KIF18B KIF20B KIF2C KIFC1 KNTC1 MIS18BP1 MNX1 MYC MZF1 NUCKS1 OSM PDXP PIF1 PNN POLA2 POLD3 POLE PSME1 RAD54L RCCD1 REC8 RECQL4 RRP8 SFI1 SGSM3 SIRT7 SMC2 SMC4 SPRY1 SPRY2 SRSF7 TFAP4 THOC5 TIMELESS TRIM45 TRMT2A TSC2 TUBGCP6 UNC5CL WDR62 WDR90 XRCC3 ZFYVE19 ZNF16 ZNF503 ZWINT

Column: oncotarget-09-29162-s002.xlsx-TableS4A_High_gene_functions-Unnamed_1; oncotarget-09-29162-s002.xlsx-TableS4B_Cell_cycle_genes-Table_S4B_Highly_and_lowly_expressed_cell_cycle_genes_Related_to_Figure_4B
Caption: 13X sequence coverage for the normal sample, with a fragment coverage at approximately 21X (**Supplementary Table 1A**)
Genes (68): AHCTF1 ANLN AP4B1 ASPM ATAD2 AURKB BRCA1 BRIX1 CCDC150 CCHCR1 CDC25C CDC6 CDKN2C CENPE CENPL CHEK2 CHTF18 CIP2A CIT CLSPN CTC1 DARS2 DEK DGCR8 DTL E2F1 EME1 ERCC6L EXOSC2 FAM111A FANCA FIGNL1 FLAD1 GEN1 GTSE1 H1-1 HAUS3 HAUS8 HROB KIF18B KIF2C LYAR MAGOHB MUTYH MYC NUCKS1 OGG1 PAN2 PIF1 PNN POLA2 POLD3 POLE POLR1G RAB24 RAD54L RECQL4 SMC2 SMC4 SMC6 SRSF11 TEDC2 TFAP4 TIMELESS TONSL TRMT2A UTP3 WDR90

Column: oncotarget-09-29162-s002.xlsx-TableS4A_High_gene_functions-Unnamed_2
Caption: 13X sequence coverage for the normal sample, with a fragment coverage at approximately 21X (**Supplementary Table 1A**)
Genes (51): ANLN AP4B1 ASXL1 ATAD2 AURKB BRCA1 CDC25C CDC6 CDKN2C CENPE CENPL CHEK2 CIP2A CIT CLSPN CREBZF DTL E2F1 FANCA FLAD1 GTSE1 HAUS5 HAUS8 HOXB4 HPS4 KIF20B KIF2C KIFC1 LYAR MIS18BP1 MNX1 MRPL19 MZF1 NUCKS1 PDXP PIF1 PNN POLD3 RAD54L RCCD1 RECQL4 RSRC2 SH3GL2 SMC4 SRSF7 TRIM45 TRMT2A TROAP TTC31 WDR62 ZWINT

Column: oncotarget-09-29162-s002.xlsx-TableS4A_High_gene_functions-Unnamed_3; oncotarget-09-29162-s002.xlsx-TableS4B_Cell_cycle_genes-Unnamed_3
Caption: 13X sequence coverage for the normal sample, with a fragment coverage at approximately 21X (**Supplementary Table 1A**)
Genes (38): ATP23 ATR BRCA1 CHEK2 CLSPN DTL EME1 ERCC2 FANCA GEN1 GTF2H4 HMGN1 MBD3 MTA1 MUS81 MUTYH NEIL1 NFRKB NTHL1 OGG1 PARP2 PAXIP1 PIF1 PNKP POLA2 POLD3 POLE RAD52 RAD54L REC8 RECQL4 SIRT6 SMC2 SMC4 SMC6 TONSL TRIM25 XRCC3

Column: oncotarget-09-29162-s002.xlsx-TableS4A_High_gene_functions-Unnamed_4
Caption: 13X sequence coverage for the normal sample, with a fragment coverage at approximately 21X (**Supplementary Table 1A**)
Genes (178): ACIN1 AHCTF1 AKAP8 AKAP8L ARHGEF11 ASXL1 ATAD2 ATF4 ATXN2L AURKB BCL11B BMP5 BRCA1 BRF1 BRIX1 CA9 CAPN3 CBX8 CDK5RAP1 CEBPZ CEP290 CHEK2 CLASRP CPSF1 CREBZF CRTC2 CXXC1 DALRD3 DARS2 DDX18 DDX21 DDX39B DDX41 DDX51 DDX55 DEK DGCR8 DGKQ DHX16 DHX37 DHX58 DNAJC2 DTL E2F1 E4F1 EDNRB EFNA1 EIF5B EME1 ERCC2 ESRP2 EXOSC2 FASTK FDPS FGF4 FOXL1 GATA5 GDF9 GLI4 GMEB2 GPATCH4 GPATCH8 GTF2H4 HELB HMGN1 HNRNPH1 HOXA5 HOXA6 HOXB3 HOXB4 HOXB5 HOXB6 HOXD3 HOXD4 HSP90AA1 IQGAP3 KIF20B KRI1 LOXL2 LUC7L LYAR MAGOHB MBD3 MED8 METTL25B MNX1 MTA1 MTRF1L MTRFR MUS81 MYC MZF1 NFRKB NKAP NOC4L NR1I3 NSUN5 NUCKS1 NXF1 ONECUT2 OSM PABPN1 PAN2 PARP2 PAXIP1 PHRF1 PNKP PNN POLR1G POP1 POU2F1 PRDM15 PRPF39 PRPF6 PUS10 RASL11A RBBP6 REST RING1 RIPK3 ROS1 RRP8 RSRC2 SALL2 SFMBT1 SFSWAP SIRT6 SIRT7 SIX5 SMC2 SNAPC4 SNRNP27 SNRNP70 SNX6 SPRY2 SRRT SRSF11 SRSF4 SRSF7 SURF2 TAF1C TARBP1 TBL3 TFAP4 TFCP2 TFIP11 THOC5 TIA1 TIMELESS TNIP2 TNNI2 TRIM25 TRIM41 TRMT1 TRMT2A TRMU TYW2 U2SURP UNK URM1 UTP3 VARS2 WDR83 WFS1 ZBTB38 ZBTB48 ZCCHC8 ZMYND15 ZNF16 ZNF189 ZNF202 ZNF205 ZNF263 ZNF292 ZNF346 ZNF503 ZNF621 ZNF782

Column: oncotarget-09-29162-s002.xlsx-TableS4A_High_gene_functions-Unnamed_5
Caption: 13X sequence coverage for the normal sample, with a fragment coverage at approximately 21X (**Supplementary Table 1A**)
Genes (33): AHCTF1 ANAPC5 ANLN ASXL1 ATAD2 ATP23 AURKB BRIX1 CCHCR1 CDC6 DDX18 DDX21 DHX37 EIF5B EXOSC2 FLAD1 GEN1 GLI4 LYAR MIS18BP1 MRPL19 PABPN1 POLR1G POP1 SH3GL2 SMC2 SMC6 SNRNP70 SRSF7 TOR3A TRAFD1 TRMT1 ZBTB38

Column: oncotarget-09-29162-s002.xlsx-TableS4A_Low_gene_FPKM-Table_S4A_FPKM_values_of_lowly_expressed_genes_Related_to_Figure_4A
Caption: 13X sequence coverage for the normal sample, with a fragment coverage at approximately 21X (**Supplementary Table 1A**)
Genes (611): AAR2 ABCD3 ABI1 ACADM ACADSB ACAP2 ACBD5 ACHE ACTR10 ACTR2 ADHFE1 AFG1L AGFG1 AHNAK AIDA AIF1L AIG1 AKTIP ALDH4A1 ALDH6A1 ALDH7A1 ALKBH4 ALKBH7 AMFR ANAPC4 ANKMY2 ANKRA2 ANKRD13C ANXA7 AP3M1 API5 AQR ARB2A ARCN1 ARF5 ARFGAP3 ARHGAP1 ARHGAP12 ARHGEF3 ARL1 ARL5A ARL6 ARL8B ARLN ARMC1 ARMC10 ARPP19 ARRB1 ASAH1 ASB7 ASCC3 ASNSD1 ATG10 ATG4A ATP6V0A1 ATP6V0A2 ATP6V1B2 ATP6V1C1 ATP6V1D ATP6V1F ATP6V1H AZIN1 B3GLCT B4GALT5 BABAM2 BCKDHB BCL2L13 BFAR BIN3 BLTP3B BPNT2 BSDC1 BTBD9 C3orf38 C6orf89 CAB39 CACNA1G CACUL1 CALM2 CAND1 CAPN7 CAPZA2 CASD1 CASP9 CAST CCDC32 CCDC47 CCDC90B CCNC CCNDBP1 CCNG1 CCNY CCPG1 CD164 CD99 CD99L2 CDC26 CDC73 CDKL3 CEP104 CEPT1 CFAP418 CHL1 CHMP1A CHMP2A CHMP2B CHMP4B CHMP5 CHMP7 CHUK CHURC1 CLPX CMPK1 CNNM4 CNOT8 COG3 COG6 COPB1 COQ9 CPEB4 CRADD CREBL2 CRK CSDE1 CTNNBL1 CTSO CUL2 CUL3 CUL4A CUL4B CUTA CXXC5 CYB561D1 D2HGDH DBT DCUN1D1 DDI2 DENND10 DHRS7 DHX32 DIP2B DLG1 DNAJB6 DNAJB9 DNAJC10 DNAJC3 DNAL1 DOP1A DPH6 DPY19L4 DTNBP1 DYM DYNC1I2 DYNC1LI2 DYNLRB1 DYNLT3 ECH1 ECHDC3 ECHS1 ECRG4 EEF2 EFR3A ELAC1 ELP3 ELP4 EMC3 EMC7 EPS15 EPS15L1 ERBIN ERLIN2 ETFB ETHE1 EXOC1 EXOC2 EXOC4 EXT2 FAABTP FADD FAM107A FAM120B FAM131A FAM76A FBXL3 FBXL5 FBXO25 FBXO3 FBXO30 FBXO33 FBXO8 FCHO2 FECH FEM1B FERRY3 FGFR1OP2 FHIP2A FIG4 FKBP2 FKTN FLT3 FOXP1 FRS2 FUCA2 FXR1 GABARAP GABARAPL2 GBE1 GCDH GDAP2 GFM1 GHITM GID8 GLTP GMCL1 GNA13 GNAI3 GNPTAB GNS GOLGA7 GOLM2 GOLPH3 GOLPH3L GORASP2 GPALPP1 GPR107 GSK3B GTF2B GTF2E1 GTF2E2 GTF3C6 HACD2 HACE1 HAGHL HBS1L HELZ HERPUD2 HIBCH HMGCL HSD17B10 HSPA13 HSPA1L IFT38 IFT46 IFT52 IFTAP INSIG2 IPO8 ITCH ITFG1 IVD KIAA0930 KIDINS220 KIF1B KIF3B KIZ KLF13 KLHL24 KPNA3 KPNA6 L2HGDH LAMP1 LAMP2 LANCL1 LARP4 LATS1 LDAF1 LMBR1 LMBRD1 LNPK LONP2 LRP6 LRRC28 LRRC40 LRRC42 LRRC57 LRRC58 LSM14A LTN1 LYPLA1 LYSMD3 MACO1 MAGT1 MAP2K1 MAP3K2 MAP3K7 MAP4K5 MAPK14 MAPRE1 MAT2B MBLAC2 MBNL2 MCCC1 MCCC2 ME1 MEA1 MEF2A MESD MFAP3L MFAP5 MFN1 MFSD1 MFSD11 MIER3 MIMS1 MIPEP MKLN1 MLF1 MMUT MOB1A MOB2 MON1B MON2 MORC3 MRPL54 MSRA MTCH1 MTM1 MTMR6 MTREX MXD4 MYSM1 N4BP1 NAA60 NAB1 NADK NAPA NBR1 NDFIP1 NDUFA10 NDUFB3 NDUFS1 NDUFS2 NEIL2 NELFCD NEU1 NGLY1 NHLRC2 NIPAL3 NIPSNAP2 NIPSNAP3A NLN NMD3 NMNAT3 NOTCH2 NPDC1 NUP54 NUP98 OAZ2 ORC3 OSBPL5 OTULINL PAPOLA PARK7 PARN PBX1 PCBD1 PCMT1 PDCD10 PDCD4 PDCD6 PDE4DIP PDK3 PDPK1 PEF1 PEX2 PEX3 PEX7 PHTF1 PIAS1 PJA2 PLCD3 PLEKHB2 PMPCB PODXL2 POLDIP2 POLR3K PPBP PPFIA1 PPHLN1 PPM1A PPM1B PPP1CB PPP2R2A PPP6R3 PREPL PRKAG1 PRKCA PSKH1 PSMD1 PSMF1 PTPRA PXMP4 PYROXD1 RAB11A RAB11B RAB18 RAB1A RAB21 RAB22A RAB23 RAB28 RAB3A RAB3GAP2 RAB4A RAB5A RAB5B RAB7A RAB8A RABGEF1 RABL3 RAD17 RAD51D RALGAPB RANBP3L RASGEF1A RB1 RBBP5 RBL2 RCBTB1 RCBTB2 RDH16 REEP3 RETREG1 RHOT1 RINT1 RLIG1 RLIM RMDN1 RNF11 RNF145 RNF5 RNF8 RNGTT RO60 RRAGC RTN4 RXYLT1 SAR1B SARAF SARM1 SAYSD1 SC5D SCAMP1 SCARA5 SCARB2 SDHA SEC11C SEC13 SEC22A SEC22B SEC23IP SEC63 SEL1L SELENBP1 SELENOS SEPSECS SERINC1 SERINC3 SESN3 SFT2D2 SGTB SH3GLB1 SIAE SIAH1 SKIC3 SLC25A17 SLC25A24 SLC25A35 SLC25A42 SLC25A46 SLC30A5 SLC35A5 SLC36A1 SLX9 SMAD4 SMIM20 SNX1 SNX12 SNX13 SNX17 SNX4 SPCS1 SPP1 SPPL2A SPRYD7 SPTY2D1 SQSTM1 SRC ST7 ST8SIA6 STAG2 STAM STAM2 STAU2 STK38L STX5 STX7 STX8 STXBP3 STYX SUN1 SV2B SYAP1 SYS1 SYTL4 TAF2 TANK TASP1 TAX1BP1 TAX1BP3 TBCCD1 TCF12 TCP11L2 TDP2 TEF TEX2 TGOLN2 THAP12 TIMMDC1 TLK1 TM2D1 TM7SF3 TM9SF3 TMEM134 TMEM135 TMEM167B TMEM168 TMEM184C TMEM220 TMEM248 TMEM43 TMEM50A TMEM59 TMEM87B TMEM9B TOM1L2 TOMM70 TPK1 TPPP TRAPPC11 TRAPPC13 TRMT11 TRPC4AP TSEN34 TSG101 TSN TTC17 TTC21B TUSC2 TXNDC15 UBA3 UBAC2 UBE2H UBE2K UBE2Z UBL3 UBOX5 UBR3 UBXN1 UBXN2B UBXN6 UFC1 UGGT1 UGP2 UHMK1 UPRT UQCC1 UQCR10 URI1 USP22 USP33 USP4 VAMP3 VAMP7 VAPA VCPIP1 VMA22 VPS13C VPS26A VPS41 VPS4B VPS8 VTA1 WBP2 WDFY2 WDR11 WDR19 WDR41 WDR47 WFDC2 WFDC3 WIPI2 WNT9A WWOX YIPF1 YIPF2 YIPF4 YME1L1 YTHDF3 ZBTB44 ZDHHC20 ZFYVE16 ZHX1 ZMYND11 ZNF106 ZNF148 ZNF24 ZNF277 ZNF383 ZNF785 ZZZ3

Column: oncotarget-09-29162-s002.xlsx-TableS4A_Low_gene_functions-Table_S4A_Enriched_functions_and_gene_list_of_lowly_expressed_genes_Related_to_Figure_4A
Caption: 13X sequence coverage for the normal sample, with a fragment coverage at approximately 21X (**Supplementary Table 1A**)
Genes (139): ACAP2 AKTIP ANKRD13C AP3M1 ARCN1 ARF5 ARFGAP3 ARL1 ARL6 ARL8B ARRB1 ATG10 ATG4A ATP6V0A1 ATP6V0A2 ATP6V1B2 ATP6V1C1 ATP6V1D ATP6V1F ATP6V1H BIN3 CHMP1A CHMP2A CHMP2B CHMP4B CHMP5 CHMP7 COG3 COG6 COPB1 CUTA DLG1 DNAJB6 DOP1A EFR3A EPS15 ERBIN EXOC1 EXOC2 EXOC4 FCHO2 FOXP1 GABARAP GABARAPL2 GNPTAB GOLGA7 GOLPH3 GSK3B IFT46 IPO8 KPNA3 KPNA6 LAMP1 LAMP2 LATS1 LONP2 LRP6 MAPRE1 MESD MIPEP MON2 MORC3 MTM1 NAPA NMD3 NUP54 NUP98 PDCD6 PEX2 PEX3 PEX7 RAB11A RAB11B RAB18 RAB1A RAB21 RAB22A RAB23 RAB28 RAB3A RAB3GAP2 RAB4A RAB5A RAB5B RAB7A RAB8A RABGEF1 RABL3 RB1 RHOT1 RINT1 RRAGC SAR1B SCAMP1 SCARB2 SEC13 SEC22A SEC22B SEC23IP SEC63 SEL1L SELENBP1 SFT2D2 SH3GLB1 SNX1 SNX12 SNX13 SNX17 SNX4 SPCS1 SQSTM1 STAM STAM2 STX5 STX7 STX8 STXBP3 STYX SYTL4 TLK1 TOM1L2 TOMM70 TSG101 TTC21B UBAC2 USP4 VAMP3 VAMP7 VAPA VPS13C VPS26A VPS41 VPS4B VPS8 VTA1 WBP2 WDR19 WIPI2 ZFYVE16

Column: oncotarget-09-29162-s002.xlsx-TableS4A_Low_gene_functions-Unnamed_1
Caption: 13X sequence coverage for the normal sample, with a fragment coverage at approximately 21X (**Supplementary Table 1A**)
Genes (106): ACAP2 AHNAK AKTIP AP3M1 ARL1 ARL8B ARRB1 ASAH1 ATG4A ATP6V0A1 ATP6V0A2 ATP6V1B2 ATP6V1C1 ATP6V1D ATP6V1F ATP6V1H CD164 CHMP1A CHMP2A CHMP2B CHMP4B CHMP5 CHMP7 CTSO DTNBP1 EPS15 FIG4 FRS2 GABARAP GABARAPL2 GDAP2 GNAI3 GNPTAB GNS GOLPH3 GPR107 KIDINS220 LAMP1 LAMP2 LMBRD1 LRP6 MAP2K1 MAP3K7 MON2 MTM1 NAPA NBR1 NDFIP1 NEU1 PDCD6 PLEKHB2 RAB11A RAB11B RAB1A RAB21 RAB22A RAB23 RAB3A RAB4A RAB5A RAB5B RAB7A RAB8A RABGEF1 RNF11 RRAGC SCAMP1 SCARB2 SH3GLB1 SIAE SIAH1 SLC36A1 SNX1 SNX12 SNX13 SNX17 SNX4 SPPL2A SQSTM1 SRC STAM STAM2 STX5 STX7 STX8 SYTL4 TGOLN2 TMEM59 TMEM9B TSG101 USP33 USP4 VAMP3 VAMP7 VMA22 VPS13C VPS26A VPS41 VPS4B VPS8 VTA1 WDFY2 WDR11 WDR41 WIPI2 ZFYVE16

Column: oncotarget-09-29162-s002.xlsx-TableS4A_Low_gene_functions-Unnamed_2; oncotarget-09-29162-s002.xlsx-TableS4C_Gene_cellular_location-Unnamed_2
Caption: 13X sequence coverage for the normal sample, with a fragment coverage at approximately 21X (**Supplementary Table 1A**)
Genes (119): ABI1 ACHE ACTR2 AGFG1 AKTIP ANXA7 AP3M1 ARCN1 ARF5 ARFGAP3 ARL1 ARRB1 ATP6V0A1 ATP6V0A2 ATP6V1B2 ATP6V1C1 ATP6V1H CALM2 CHMP1A CHMP2A CHMP2B CHMP4B CHMP5 CHMP7 COG3 COG6 COPB1 CRK CUL3 DTNBP1 DYNC1I2 DYNC1LI2 ECRG4 EPS15 EPS15L1 EXOC1 EXOC2 EXOC4 FCHO2 GABARAP GABARAPL2 GNA13 GNAI3 GOLGA7 GOLPH3 GOLPH3L GPR107 ITCH KIF1B KIF3B LAMP1 LAMP2 LMBRD1 LRP6 MON1B MON2 NAPA NBR1 NEU1 OSBPL5 PDCD6 PDPK1 PPBP PPP6R3 RAB11A RAB11B RAB1A RAB21 RAB22A RAB23 RAB3A RAB4A RAB5A RAB5B RAB7A RAB8A RABGEF1 RINT1 SAR1B SCAMP1 SCARA5 SEC13 SEC22A SEC22B SEC23IP SFT2D2 SH3GLB1 SLC30A5 SNX1 SNX12 SNX17 SNX4 SPPL2A SQSTM1 SRC STX5 STX7 STX8 STXBP3 SV2B SYTL4 TGOLN2 TMEM168 TSG101 TUSC2 USP33 VAMP3 VAMP7 VAPA VMA22 VPS13C VPS26A VPS41 VPS4B VPS8 VTA1 YIPF1 YIPF2 ZFYVE16

Column: oncotarget-09-29162-s002.xlsx-TableS4A_Low_gene_functions-Unnamed_3; oncotarget-09-29162-s002.xlsx-TableS4C_Gene_cellular_location-Unnamed_3
Caption: 13X sequence coverage for the normal sample, with a fragment coverage at approximately 21X (**Supplementary Table 1A**)
Genes (72): ACAP2 ARL8B ATP6V0A1 ATP6V0A2 CD164 CHMP1A CHMP2A CHMP2B CHMP4B CHMP5 CHMP7 DTNBP1 EPS15 FIG4 FRS2 GOLPH3 GPR107 KIDINS220 LAMP1 LAMP2 LRP6 MAP2K1 MAP3K7 MTM1 NBR1 NDFIP1 PDCD6 PLEKHB2 RAB11A RAB11B RAB1A RAB21 RAB22A RAB23 RAB3A RAB4A RAB5A RAB5B RAB7A RAB8A RABGEF1 RNF11 RRAGC SCAMP1 SIAH1 SNX1 SNX12 SNX13 SNX17 SNX4 SPPL2A SQSTM1 SRC STAM STAM2 STX7 STX8 SYTL4 TGOLN2 TMEM59 TMEM9B TSG101 VAMP3 VAMP7 VMA22 VPS26A VPS41 VPS4B VPS8 VTA1 WDFY2 ZFYVE16

Column: oncotarget-09-29162-s002.xlsx-TableS4A_Low_gene_functions-Unnamed_4; oncotarget-09-29162-s002.xlsx-TableS4C_Gene_cellular_location-Unnamed_1
Caption: 13X sequence coverage for the normal sample, with a fragment coverage at approximately 21X (**Supplementary Table 1A**)
Genes (98): ACHE AKTIP AP3M1 ARCN1 ARF5 ARFGAP3 ARL1 ARRB1 ASCC3 ATP6V0A1 B4GALT5 BPNT2 C6orf89 CAND1 COG3 COG6 COPB1 CSDE1 CUL3 DLG1 DYM DYNC1I2 DYNC1LI2 EPS15 EXOC1 EXOC2 EXT2 FIG4 FKTN GABARAP GABARAPL2 GNAI3 GNPTAB GOLGA7 GOLM2 GOLPH3 GOLPH3L GORASP2 GPR107 HACE1 KIF3B LAMP1 LRP6 MAP2K1 MAPRE1 MON2 NAPA NDFIP1 NOTCH2 OSBPL5 PDCD10 PDE4DIP PJA2 PPHLN1 PPP6R3 PREPL PSKH1 RAB11A RAB1A RAB21 RAB7A RAB8A RETREG1 RINT1 RXYLT1 SAR1B SCAMP1 SEC13 SEC22A SEC22B SEC23IP SERINC3 SH3GLB1 SLC30A5 SLC35A5 SNX1 SNX17 SPPL2A ST8SIA6 STX5 STX8 SYAP1 TGOLN2 TMEM167B TMEM43 TMEM59 UBXN2B USP33 VAMP3 VAMP7 VAPA VCPIP1 VMA22 VPS13C VPS41 WWOX YIPF4 ZNF148

Column: oncotarget-09-29162-s002.xlsx-TableS4A_Low_gene_functions-Unnamed_5
Caption: 13X sequence coverage for the normal sample, with a fragment coverage at approximately 21X (**Supplementary Table 1A**)
Genes (81): ABI1 AMFR ANKRD13C ANXA7 ARB2A ARCN1 ARMC10 BFAR CAST CCDC47 CEPT1 COPB1 CPEB4 DLG1 DNAJB9 DNAJC10 DNAJC3 DTNBP1 ERLIN2 EXT2 FIG4 FKBP2 FKTN FLT3 GABARAP HACE1 HSPA13 INSIG2 LNPK LRP6 MAGT1 MAP2K1 MESD NOTCH2 OSBPL5 PARK7 PCMT1 PDCD6 PEX3 PHTF1 PJA2 PRKCA PSKH1 PSMF1 RAB18 RAB1A RAB21 RAB3GAP2 RDH16 REEP3 RETREG1 RINT1 RNF5 RTN4 SAR1B SC5D SEC11C SEC13 SEC22A SEC22B SEC23IP SEC63 SEL1L SERINC1 SLC36A1 SPCS1 SPPL2A SQSTM1 STAU2 STX5 STX8 TMEM43 TMEM50A UBAC2 UBXN1 UBXN2B UGGT1 VAMP7 VAPA VCPIP1 YIPF4

Column: oncotarget-09-29162-s002.xlsx-TableS4A_Low_gene_functions-Unnamed_6
Caption: 13X sequence coverage for the normal sample, with a fragment coverage at approximately 21X (**Supplementary Table 1A**)
Genes (85): ABCD3 ACADM ACADSB ADHFE1 AFG1L ALDH4A1 ALDH6A1 ALDH7A1 ALKBH7 ARMC1 ARMC10 BCKDHB BCL2L13 CASP9 CCDC90B CHMP2B CLPX COQ9 CSDE1 D2HGDH DBT DHX32 ECH1 ECHDC3 ECHS1 ETFB ETHE1 FECH GCDH GFM1 GHITM GOLPH3 GSK3B HIBCH HMGCL HSD17B10 HSPA1L IVD KIF1B L2HGDH LYPLA1 MAP2K1 MAPK14 MAT2B MCCC1 MCCC2 ME1 MFN1 MIPEP MMUT MRPL54 MSRA MTCH1 NBR1 NDUFA10 NDUFB3 NDUFS1 NDUFS2 NIPSNAP2 NLN NMNAT3 PARK7 PDK3 PMPCB POLDIP2 PRKCA RAB11A RAB11B RHOT1 RNF5 SARM1 SDHA SH3GLB1 SLC25A17 SLC25A24 SLC25A35 SLC25A42 SLC25A46 SRC TOMM70 TUSC2 UQCR10 VPS13C WWOX YME1L1

Column: oncotarget-09-29162-s002.xlsx-TableS4A_Low_gene_functions-Unnamed_7
Caption: 13X sequence coverage for the normal sample, with a fragment coverage at approximately 21X (**Supplementary Table 1A**)
Genes (51): AKTIP AMFR ANAPC4 ARRB1 ASB7 ATG10 BFAR CAND1 CCNC CDC26 CDC73 CUL2 CUL3 CUL4A CUL4B FBXL3 FBXL5 FBXO25 FBXO3 FBXO30 FBXO33 FEM1B HACE1 ITCH KLHL24 LTN1 PIAS1 PJA2 PSMD1 PSMF1 RABGEF1 RLIM RNF11 RNF145 RNF5 RNF8 SIAH1 TRPC4AP TSG101 UBA3 UBE2H UBE2K UBE2Z UBL3 UBOX5 UBR3 UFC1 USP22 USP33 USP4 VCPIP1

Column: oncotarget-09-29162-s002.xlsx-TableS4A_Low_gene_functions-Unnamed_8
Caption: 13X sequence coverage for the normal sample, with a fragment coverage at approximately 21X (**Supplementary Table 1A**)
Genes (80): AMFR ANAPC4 ARRB1 ATG4A BABAM2 BCL2L13 BFAR CAPN7 CASP9 CCDC47 CDC26 CHMP1A CHMP4B CLPX CRADD CTSO CUL2 CUL3 CUL4A CUL4B DDI2 DNAJB9 DNAJC10 DNAJC3 ECRG4 ERLIN2 FADD FAM76A FBXL3 FBXL5 FBXO25 FBXO3 FBXO8 GSK3B HACE1 ITCH LONP2 MAP2K1 MIPEP MTCH1 MYSM1 NDFIP1 NLN PARK7 PDCD6 PEF1 PMPCB PREPL PSMD1 PSMF1 RLIM RNF11 RNF145 RNF5 RNF8 SEC11C SEL1L SIAH1 SPCS1 SPPL2A SQSTM1 TAF2 TASP1 TMEM59 TRPC4AP TSG101 UBA3 UBE2H UBE2K UBE2Z UBR3 UBXN1 UBXN2B USP22 USP33 USP4 VCPIP1 VPS4B WFDC2 YME1L1

Column: oncotarget-09-29162-s002.xlsx-TableS4A_Low_gene_functions-Unnamed_9
Caption: 13X sequence coverage for the normal sample, with a fragment coverage at approximately 21X (**Supplementary Table 1A**)
Genes (70): ACADM ACHE AQR ARL1 ARPP19 ASAH1 ATP6V1D AZIN1 BCKDHB CALM2 CASP9 CCNC CD164 CDKL3 CEPT1 CRADD CREBL2 CSDE1 CUTA FECH FKBP2 FXR1 GABARAP GNS GOLPH3 GSK3B KPNA3 LAMP1 LANCL1 LATS1 MAP4K5 MAPRE1 MAT2B MCCC2 MKLN1 NBR1 NDUFB3 NDUFS1 NUP54 PCMT1 PDCD10 PDK3 PDPK1 PEX3 PIAS1 PMPCB POLR3K PPFIA1 PPP1CB PRKAG1 RAB11A RAB1A RAB3A RAB3GAP2 RAB8A RABGEF1 RXYLT1 SQSTM1 STX7 TCF12 THAP12 TSEN34 TUSC2 UBE2K UBL3 UBXN1 UPRT UQCR10 USP4 VAPA

Column: oncotarget-09-29162-s002.xlsx-TableS4A_Low_gene_functions-Unnamed_10
Caption: 13X sequence coverage for the normal sample, with a fragment coverage at approximately 21X (**Supplementary Table 1A**)
Genes (91): ACTR2 ALKBH4 ANAPC4 ARL8B ARPP19 BABAM2 BIN3 C6orf89 CAB39 CALM2 CAST CCNC CCNDBP1 CCNG1 CCNY CCPG1 CDC26 CDC73 CDKL3 CHMP1A CHMP2A CHMP2B CHMP4B CHMP5 CHMP7 CNOT8 CRADD CREBL2 CUL2 CUL3 CUL4A CUL4B DLG1 DNAJC3 DYNC1I2 DYNLT3 ECRG4 ERBIN FEM1B GNAI3 GSK3B HACE1 KIF3B LATS1 LRP6 MAP2K1 MAPK14 MAPRE1 MLF1 NOTCH2 NUP54 NUP98 ORC3 PBX1 PDCD4 PPM1A PPP1CB PPP2R2A PRKAG1 PRKCA PSMD1 PSMF1 RAB11A RAB1A RAB8A RAD17 RB1 RBL2 RCBTB1 REEP3 RINT1 RNF8 RRAGC SEC13 SH3GLB1 SIAH1 SRC STAG2 TAF2 TLK1 TOM1L2 TSG101 TUSC2 UBA3 UHMK1 USP22 USP33 VCPIP1 VPS4B WNT9A ZMYND11

Column: oncotarget-09-29162-s002.xlsx-TableS4A_Ubiquitin_genes-Table_S4A_FPKM_values_of_ubiquitin_genes_which_are_lowly_expressed_in_N14-77P_Related_to_Figure_4A_and_Figure_S6A
Caption: 13X sequence coverage for the normal sample, with a fragment coverage at approximately 21X (**Supplementary Table 1A**)
Genes (53): AKTIP AMFR ANAPC4 ARRB1 ASB7 ATG10 BFAR CAND1 CCNC CDC26 CDC73 CUL2 CUL3 CUL4A CUL4B FBXL3 FBXL5 FBXO25 FBXO3 FBXO30 FBXO33 FEM1B HACE1 ITCH KLHL24 LTN1 MARCHF5 MARCHF6 PIAS1 PJA2 PSMD1 PSMF1 RABGEF1 RLIM RNF11 RNF145 RNF5 RNF8 SIAH1 TRPC4AP TSG101 UBA3 UBE2H UBE2K UBE2Z UBL3 UBOX5 UBR3 UFC1 USP22 USP33 USP4 VCPIP1

Column: oncotarget-09-29162-s002.xlsx-TableS4B_Cell_cycle_genes-Unnamed_1
Caption: 13X sequence coverage for the normal sample, with a fragment coverage at approximately 21X (**Supplementary Table 1A**)
Genes (18): AP4B1 ATAD2 CDC6 CLSPN CREBZF DTL E2F1 FLAD1 HOXB4 MNX1 MZF1 PDXP PNN POLD3 RECQL4 SRSF7 TRIM45 WDR90

Column: oncotarget-09-29162-s002.xlsx-TableS4B_Cell_cycle_genes-Unnamed_2
Caption: 13X sequence coverage for the normal sample, with a fragment coverage at approximately 21X (**Supplementary Table 1A**)
Genes (20): ANLN ASXL1 AURKB CDC25C CDKN2C CENPL CHEK2 CIP2A HAUS8 IQGAP3 KIF20B KIFC1 MIS18BP1 NUCKS1 PIF1 RCCD1 SMC4 TRMT2A UNC5CL WDR62

Column: oncotarget-09-29162-s002.xlsx-TableS4B_Cell_cycle_genes-Unnamed_4
Caption: 13X sequence coverage for the normal sample, with a fragment coverage at approximately 21X (**Supplementary Table 1A**)
Genes (21): ATR BRCA1 CDC25C CDC6 CHTF18 CLSPN DNAJC2 DTL E4F1 FAM111A FYRD1 HELB PARP2 PNKP POLA2 POLD3 POLE RBBP6 RECQL4 TIMELESS TONSL

Column: oncotarget-09-29162-s002.xlsx-TableS4B_Cell_cycle_genes-Unnamed_5
Caption: 13X sequence coverage for the normal sample, with a fragment coverage at approximately 21X (**Supplementary Table 1A**)
Genes (28): AKAP8 AKAP8L ANAPC5 ANLN ASPM AURKB CDC25C CDC6 CENPE CHEK2 CIT E4F1 ERCC6L HAUS3 HAUS5 HAUS8 KIF18B KIF20B KIF2C KIFC1 KNTC1 MIS18BP1 SIRT7 SMC2 SMC4 TIMELESS TUBGCP6 ZWINT

Column: oncotarget-09-29162-s002.xlsx-TableS4B_Cell_cycle_genes-Unnamed_7
Caption: 13X sequence coverage for the normal sample, with a fragment coverage at approximately 21X (**Supplementary Table 1A**)
Genes (28): ARL8B CHMP1A CHMP2A CHMP2B CHMP4B CHMP5 CHMP7 CUL3 DLG1 GNAI3 GSK3B HACE1 LRP6 NUP54 NUP98 PPP2R2A PRKCA RAB11A RAB1A RAB8A REEP3 RRAGC SEC13 SH3GLB1 SRC TSG101 VCPIP1 VPS4B

Column: oncotarget-09-29162-s002.xlsx-TableS4B_Cell_cycle_genes-Unnamed_8
Caption: 13X sequence coverage for the normal sample, with a fragment coverage at approximately 21X (**Supplementary Table 1A**)
Genes (23): ACTR2 CALM2 CHMP1A CHMP2A CHMP2B CHMP4B CHMP5 CHMP7 CUL3 DYNC1I2 GNAI3 KIF3B LRP6 RAB11A RAB1A RAB8A RINT1 SEC13 SRC TSG101 TUSC2 USP33 VPS4B

Column: oncotarget-09-29162-s002.xlsx-TableS4B_Cell_cycle_genes-Unnamed_9
Caption: 13X sequence coverage for the normal sample, with a fragment coverage at approximately 21X (**Supplementary Table 1A**)
Genes (26): ARL8B BIN3 CHMP1A CHMP2A CHMP2B CHMP4B CHMP5 CHMP7 DLG1 ERBIN GSK3B LATS1 LRP6 MAPRE1 NUP54 NUP98 RAB11A RAB1A RAB8A RRAGC SEC13 SH3GLB1 TLK1 TOM1L2 TSG101 VPS4B

Column: oncotarget-09-29162-s002.xlsx-TableS4B_Cell_cycle_genes-Unnamed_10
Caption: 13X sequence coverage for the normal sample, with a fragment coverage at approximately 21X (**Supplementary Table 1A**)
Genes (31): ANAPC4 BABAM2 CCNC CDC26 CDC73 CHMP1A CHMP4B CRADD CUL2 CUL3 CUL4A CUL4B DNAJC3 ECRG4 FEM1B GSK3B HACE1 MAP2K1 NUP54 NUP98 PSMD1 PSMF1 RNF8 SIAH1 STAG2 TSG101 UBA3 USP22 USP33 VCPIP1 VPS4B

Column: oncotarget-09-29162-s002.xlsx-TableS4B_Cell_cycle_genes-Unnamed_11
Caption: 13X sequence coverage for the normal sample, with a fragment coverage at approximately 21X (**Supplementary Table 1A**)
Genes (12): CAB39 CUL2 CUL4A MAP2K1 MLF1 NOTCH2 PPM1A PRKAG1 RB1 RRAGC TSG101 UHMK1

Column: oncotarget-09-29162-s002.xlsx-TableS4C_Gene_cellular_location-Table_S4C_Gene_list_of_each_cellular_location_shown_Related_to_Figure_4C
Caption: 13X sequence coverage for the normal sample, with a fragment coverage at approximately 21X (**Supplementary Table 1A**)
Genes (83): ABI1 AMFR ANKRD13C ANXA7 ARB2A ARCN1 ARMC10 BFAR CAST CCDC47 CEPT1 COPB1 CPEB4 DLG1 DNAJB9 DNAJC10 DNAJC3 DTNBP1 ERLIN2 EXT2 FIG4 FKBP2 FKTN FLT3 GABARAP HACE1 HSPA13 INSIG2 LNPK LRP6 MAGT1 MAP2K1 MARCHF5 MARCHF6 MESD NOTCH2 OSBPL5 PARK7 PCMT1 PDCD6 PEX3 PHTF1 PJA2 PRKCA PSKH1 PSMF1 RAB18 RAB1A RAB21 RAB3GAP2 RDH16 REEP3 RETREG1 RINT1 RNF5 RTN4 SAR1B SC5D SEC11C SEC13 SEC22A SEC22B SEC23IP SEC63 SEL1L SERINC1 SLC36A1 SPCS1 SPPL2A SQSTM1 STAU2 STX5 STX8 TMEM43 TMEM50A UBAC2 UBXN1 UBXN2B UGGT1 VAMP7 VAPA VCPIP1 YIPF4
